Paper: PMC7545698
Gene lists read by software from the paper's tables and supplementary files (Rummagene). Names were converted to human gene symbols, whatever the organism studied; row order is not kept.

Column: ijbsv16p2989.nxml--Cytokine
Caption: changes in cytokines in clinical characteristics in Table 1, and their mechanisms in Table **2**  The mechanisms of different cytokines in AMDIL-1In vivoIL-2IL-4IL-6In vivo + in vitroIL-8IL-10IL-13IL-17IFNTGF-βTNF
Genes (9): IFNA1, IL10, IL13, IL17A, IL1B, IL2, IL4, IL6, TNF
